Paper: PMC8176733
Gene lists read by software from the paper's tables and supplementary files (Rummagene). Names were converted to human gene symbols, whatever the organism studied; row order is not kept.

Column: 12864_2021_7693_MOESM4_ESM.xlsx-Table_S1-Unnamed_1
Caption: ACTB was significantly decreased in embryos of the CVO group (Fig. 2, Supplemental Table **S1**)  Additional file 4: Table S1. The list of differentially expressed genes between CVO and NVO. Table S2. The list of differentially expressed genes between CVT and NVT. Table S3. Significant molecular functions enriched by differentially expressed genes between CVT and NVT. Table S4. DEGs common to current study (CVO vs NVO) and Hosseini et al. 2015 (ICM vs .TE) and Ozawa et al. 2012 (TE vs .ICM). Table S5. DEGs common to current study (CVT vs NVT) and Hosseini et al. 2015 (ICM vs .TE) and Ozawa et al. 2012 (TE vs .ICM). Table S6. List of differentially expressed genes between CVT vs. CVO. Table S7. List of differentially expressed probes in CVT vs. CVO representing the 3′-UTR variants. Table S8. Molecular fuctions overrepresented by DEGs idnetfied in CVT vs. CVO. Table S9. Molecular functions overrepresneted by genes differentially expressed between CVT and CVO. Table S10. DEGs common to current study (CVT vs CVO) and Hosseini et al. 2015 (ICM vs .TE) and Ozawa et al. 2012 (TE vs .ICM)
Genes (400): ABHD5, ACLY, ACSL3, ACTB, ADSL, AHNAK, ALDH16A1, ALDH3A2, ALDH7A1, AMIGO3, ANGEL2, ANKRD13A, ANXA2, AP1S1, APOA1, AQP3, ARFGEF2, ARHGEF19, ARL13B, ARL4C, ARMC1, ARMC5, ATP1B3, ATP5F1B, ATP5F1E, ATP5IF1, ATP5MC1, ATP5MC2, ATP5ME, ATP5MF, ATP5MG, ATP5MJ, ATP5MK, ATP5PD, ATP5PF, ATP5PO, BCAT2, BCLAF1, BCS1L, BIRC5, BLVRB, BNIP3, BTBD6, BTG1, BUB1, BZW2, C6orf120, CALM1, CAPG, CAPZA2, CARD10, CARS1, CASC3, CCDC59, CCNB1, CCNB2, CCND2, CCNF, CCNL2, CCT4, CCT8, CDYL, CENPF, CHCHD7, CHD8, CHPF, CLEC2L, CLIC1, CLN3, CMPK1, COA8, COBL, COG2, COMMD7, COMMD8, COPS6, COX5A, COX6A1, COX6B1, COX6C, COX7A2, CPNE7, CPSF6, CRAT, CSDE1, CTR9, CTSZ, CWC25, CYB561D1, CYP51A1, DBNL, DCAF12, DCPS, DNAAF10, DNAJB1, DNAJB11, DNAJC8, DPM2, DPYS, DSTN, DUSP14, DUT, DYNC1I2, EEF1D, EIF1, EIF3C, EIF3D, EIF3E, EIF3K, EIF4E2, ELL, ENO1, ENPP3, EPB41L1, EZR, FADS2, FAM177A1, FARSB, FBLN2, FBXO25, FERMT2, FGFR1OP2, FH, FIGNL1, FKBP15, FKBP2, FOSL1, FUCA1, GART, GDPD2, GKAP1, GLIS2, GLRX3, GNAI3, GNPDA1, GPI, GPX6, GRIA4, GZMB, HACD3, HDDC2, HNRNPF, HNRNPL, HNRNPUL2, HSPA8, HSPG2, IFI30, IFNAR1, IGF2BP3, IL20RA, IMPA1, IQGAP3, ISCA1, ISM1, ISOC1, ITFG2, ITPK1, ITPRID2, JMJD7, KDELR3, KDM2A, KIAA0586, KLHL20, KMT5C, KRAS, KRT18, KRT19, KRT8, LAGE3, LDHB, LFNG, LGALS1, LMNB1, LRP6, LRRC45, LYRM7, MAGIX, MAML2, MANBAL, MCM3AP, MDH1, MECP2, MEPCE, MIIP, MOV10, MPHOSPH10, MPP1, MRPL10, MRPL16, MRPL42, MRPL52, MRPL55, MRPS18C, MTDH, MTHFD1L, MYCBP, MYL6, MYL7, MYOZ1, NANOG, NAP1L1, NCAPH, NCDN, NCK2, NCKIPSD, NDUFA1, NDUFA5, NDUFB1, NDUFB10, NDUFB8, NDUFS1, NDUFS2, NDUFS4, NDUFS5, NDUFS8, NEFM, NET1, NFX1, NIT2, NMD3, NOCT, NOL7, NOP53, NOP56, NOP58, NPL, NRXN2, NSG1, NUDT7, NUP54, NXNL2, OSBP, OSTF1, PA2G4, PABPC1, PAK1, PAK4, PARK7, PATL1, PBXIP1, PCMTD1, PDHB, PDXK, PEBP4, PEDS1-UBE2V1, PFDN5, PGRMC1, PIF1, PLAC8, PLXDC2, POLR1F, POLR2I, PPIA, PPME1, PRC1, PRDX1, PRDX5, PRKAG1, PRKCQ, PRR12, PSEN1, PSMA4, PSMA7, PSMB4, PSMB6, PSMC5, PSMD14, PTCD3, PTGFRN, PTP4A2, RAB15, RALA, RANBP1, RAP1GDS1, RAP2C, RASA2, REEP5, RER1, RETREG2, RHOC, RHOQ, RNF26, ROMO1, RPL11, RPL12, RPL13, RPL15, RPL23, RPL24, RPL27A, RPL30, RPL31, RPL34, RPL35A, RPL36, RPL36A, RPL37, RPL37A, RPL38, RPL39, RPL7, RPLP2, RPRD1A, RPS21, RPS24, RPS28, RPS3, RPS6, RPS8, RTF1, SAR1A, SBSPON, SCYL3, SDHA, SEC11C, SEL1L, SELENOH, SELENOS, SERBP1, SERPINB8, SFN, SH3BP5L, SHMT1, SIDT2, SKP2, SLAMF6, SLC30A2, SLC35E3, SLC35F5, SLC43A3, SLIRP, SNX16, SPATA24, SPRTN, SPTSSB, SREK1, SRRM2, SRSF10, SRSF5, SRXN1, STAM2, STAU2, STK32C, STT3B, SURF1, SYCE2, SYF2, SYNCRIP, SYT13, TAGLN2, TAPT1, TBC1D31, TCEAL8, TCF25, TCIRG1, TFAP2C, THOC3, THRAP3, TM4SF1, TMA7, TMEM109, TMEM139, TMEM144, TMEM150C, TMEM214, TMEM87A, TMSB10, TOMM70, TPI1, TPM4, TPP2, TSLIG1, TTC3, TUBGCP6, TUT1, TWF2, UBE3A, UBE3B, UBL5, UBXN2A, UFD1, UNK, UQCR10, UQCRQ, VCP, VPS25, VWA1, WDR11, WDR18, WDR43, WNK1, YBX1, YIPF5, ZDHHC17, ZFAND1, ZFP36L1, ZFP64, ZFYVE21, ZNF281, ZNF541

Column: 12864_2021_7693_MOESM4_ESM.xlsx-Table_S2-Unnamed_1
Genes (156): ACTN1, ALG2, ANXA1, ANXA5, ARF1, ARPC5, ATP5PB, ATP6V0D2, B3GNT2, BASP1, BCO2, BNIP3L, BRD8, BTBD10, CAPZA1, CASP9, CAT, CBX3, CCN2, CDYL, CLEC14A, CSRP2, CTNNA1, CTR9, CWF19L2, CYP51A1, DDOST, DDX5, DSG2, DUSP1, EEF1A1, EGLN1, EIF1AD, EIF2A, EIF2S1, EIF3L, EIF3M, EIF4A1, ENPEP, ETF1, FAR1, FERMT2, G3BP2, GART, GHITM, GNB1, GNG10, GNG5, GTF2H5, H2AZ1, H3-3B, HADHB, HNRNPA1, HNRNPA3, HNRNPAB, HNRNPDL, HNRNPH1, HNRNPR, HPS3, HSD11B1L, HSP90AA1, INTS3, INTS6, ITM2B, KCTD8, KDM3A, KIF11, KLF4, LAPTM4A, LCOR, LEPROT, M6PR, MACO1, MAD2L1, MRPL12, MTMR9, NCBP2, NCOA4, NDFIP2, NFE2L2, NOCT, NONO, NPM1, NSDHL, OAT, OSTC, OTUB1, PCBP1, PCNA, PDCD6, PDIA6, PEBP4, PHF3, PICALM, PLEKHF2, PNPT1, PPP1CC, PPP1R12C, PPP2CA, PPP6R3, PSMA2, RB1CC1, RCHY1, RELL1, RFX2, RPA3, RPL26, SAR1B, SCFD1, SCIN, SELENOP, SEPTIN7, SF3B1, SKP1, SLC16A1, SLC25A5, SLC2A3, SLC35E3, SMAD1, SMARCA5, SNX3, SNX4, SOAT1, SSR1, STAT1, STAU2, SUCLA2, SUMO1, SYAP1, SYCP3, SYPL1, TACSTD2, TAF7, TIA1, TMEM170A, TMEM209, TMSB4X, TPT1, TRA2A, TRA2B, TRIP6, TXN, TXNL1, UAP1, UBE2L3, UBE4B, UHRF2, USP8, VCL, VMP1, YIPF5, YPEL5, ZBTB10, ZC3H15, ZFP36L1, ZNF281

Column: 12864_2021_7693_MOESM4_ESM.xlsx-Table_S4-Table_S4_DEGs_common_to_current_study_CVO_vs_NVO_and_Hosseini_et_al_2015_ICM_vs_TE_and_Ozawa_et_al_2012_TE_vs_ICM; 12864_2021_7693_MOESM4_ESM.xlsx-Table_S4-Unnamed_6
Genes (132): ACLY, ACSL3, AHNAK, ALDH3A2, ALDH7A1, ANXA2, ARMC1, ATP5MC2, ATP5MF, BNIP3, BTBD6, BTG1, C6orf120, CALM1, CAPG, CCNB1, CCND2, CCNF, CCNL2, CHCHD7, CHPF, CLN3, CMPK1, COBL, COX6B1, CRAT, CTSZ, CWC25, CYP51A1, DBNL, DNAJB1, DPM2, DPYS, DSTN, EIF1, EIF3D, ENO1, ENPP3, EZR, FADS2, FAM177A1, FBXO25, FERMT2, FKBP15, FOSL1, GDPD2, GNPDA1, GPX6, HDDC2, IFI30, IMPA1, ITFG2, KDELR3, KRAS, KRT18, KRT19, KRT8, LRRC45, LYRM7, MEPCE, MPHOSPH10, MTHFD1L, MYL6, MYL7, NANOG, NCAPH, NOCT, NOP56, NPL, OSTF1, PAK1, PBXIP1, PDXK, PGRMC1, PLAC8, PLXDC2, POLR1F, PRC1, PSMA7, PTCD3, PTP4A2, RAB15, RALA, RANBP1, RAP1GDS1, RAP2C, REEP5, RETREG2, RHOC, RHOQ, RNF26, RPL11, RPL13, RPL15, RPL24, RPL30, RPL31, RPL36A, RPL38, RPL39, RPLP2, RPRD1A, RPS21, RPS8, RTF1, SBSPON, SEC11C, SEL1L, SFN, SKP2, SLC30A2, SLC35F5, SLIRP, SRSF5, SRXN1, STT3B, TAGLN2, TCEAL8, TCIRG1, TFAP2C, TM4SF1, TMEM139, TMEM144, TPI1, TPM4, TUT1, UBE3B, UBXN2A, VWA1, WDR18, YBX1, ZNF281

Column: 12864_2021_7693_MOESM4_ESM.xlsx-Table_S4-Unnamed_11
Genes (15): AHNAK, ANXA2, CAPG, CLIC1, DPYS, ENPP3, FERMT2, IFI30, ITPRID2, LFNG, MYL6, NANOG, OSTF1, RAP2C, REEP5

Column: 12864_2021_7693_MOESM4_ESM.xlsx-Table_S4-Unnamed_20
Genes (12): AHNAK, ANXA2, CAPG, DPYS, ENPP3, FERMT2, IFI30, MYL6, NANOG, OSTF1, RAP2C, REEP5

Column: 12864_2021_7693_MOESM4_ESM.xlsx-Table_S5-Table_S5_DEGs_common_to_current_study_CVT_vs_NVT_and_Hosseini_et_al_2015_ICM_vs_TE_and_Ozawa_et_al_2012_TE_vs_ICM; 12864_2021_7693_MOESM4_ESM.xlsx-Table_S5-Unnamed_6
Genes (57): ALG2, ARF1, ARPC5, ATP6V0D2, B3GNT2, BCO2, BNIP3L, BRD8, CASP9, CCN2, CSRP2, CYP51A1, DDX5, DSG2, DUSP1, EGLN1, ENPEP, FERMT2, GNB1, H2AZ1, H3-3B, HNRNPA1, HNRNPAB, HNRNPDL, INTS6, ITM2B, KLF4, LEPROT, NDFIP2, NOCT, NONO, NSDHL, PCNA, PDIA6, PICALM, PLEKHF2, PPP1CC, RB1CC1, RPA3, SCIN, SELENOP, SLC16A1, SMAD1, SNX4, SOAT1, SYAP1, SYCP3, SYPL1, TACSTD2, TAF7, TRA2B, TXN, UHRF2, USP8, VCL, ZBTB10, ZNF281

Column: 12864_2021_7693_MOESM4_ESM.xlsx-Table_S5-Unnamed_11
Genes (5): CSRP2, FERMT2, NSDHL, SELENOP, SLC25A5

Column: 12864_2021_7693_MOESM4_ESM.xlsx-Table_S6-Unnamed_1
Genes (581): ABCA7, ABCB1, ACOT11, ACSL4, ACTN1, ADGRG6, ADNP, ADSS2, AEBP2, AGFG1, AGRN, AHCY, AHCYL2, AIMP2, AKIRIN2, AKT2, ALDH1L2, ALDH2, ANKRD26, AP1G1, AP2B1, ARF1, ARFGAP3, ARHGAP18, ARID2, ARL13B, ARL6IP5, ARPC5, ART5, ASTN2, ATAD3B, ATF1, ATF3, ATP5F1A, ATP5F1B, ATP5F1C, ATP5MF, ATP5MJ, ATP5MK, ATP6V0A4, ATP6V1B2, ATP6V1D, ATXN3, AUH, B3GNT9, B4GALT3, BCAR3, BCO2, BHLHE40, BIN3, BLOC1S4, BMP7, BNIP3L, BOD1, BRD9, BRMS1L, BTBD10, BTF3, BUB3, BZW1, CACYBP, CALM1, CALM3, CAPN2, CAV1, CBX3, CCDC59, CCDC85C, CCM2, CCN1, CCNA2, CCNB1, CCNI, CCT2, CDC16, CDC34, CDH24, CDIPT, CDK2AP1, CDK8, CDNF, CEBPD, CELF6, CHCHD4, CHODL, CIAO2A, CKAP5, CKB, CLINT1, CNIH3, CNP, CNTN4, COL1A2, COL9A2, COLEC12, COMMD6, COPS3, COTL1, COX5A, COX5B, COX6A1, COX6B1, COX7A2, COX7C, CPNE1, CPSF6, CRCP, CRIPT, CRYL1, CS, CSDE1, CSE1L, CSKMT, CSRP2, CSTB, CTNNA1, CTNNB1, CTSV, CUL3, CUL4A, CYCS, CYFIP1, DAB2, DCTPP1, DDX17, DENND5A, DHPS, DLGAP5, DNAJB1, DNAJB6, DNAJC15, DNM1L, DPCD, DPM1, DSG2, DST, DTD1, DUSP12, DYNLT1, DYNLT3, DZIP3, E2F1, ECHS1, EED, EEF1A1, EEF2K, EID1, EIF1, EIF2S1, EIF2S2, EIF3F, EIF4H, EIF6, ELAVL3, ELF3, ELOA, ELOC, ENAH, ENOPH1, EPHA2, EPRS1, ERH, ETF1, F11R, FABP7, FAM32A, FAM53C, FANCI, FAS, FASLG, FBXL5, FCHSD2, FGFR1OP2, FIS1, FKBP11, FKBP15, FN1, FOLH1, FOSL1, FOSL2, FRMD4A, FTH1, GAB1, GABARAPL2, GALM, GCH1, GCSH, GDAP2, GFPT2, GGA3, GGCT, GINS1, GLDC, GLOD4, GLRX2, GLYR1, GMNN, GNAS, GPC1, GPKOW, GTPBP4, H1-3, H2AZ1, H2BC15, H3-3B, HIBADH, HILPDA, HINFP, HMGB1, HNRNPA0, HNRNPA3, HNRNPAB, HNRNPDL, HNRNPH1, HNRNPH3, HOXA7, HOXB4, HP1BP3, HSD11B1, HSD17B10, HSD17B11, HSP90AA1, HSPA8, HSPB8, IDH1, IDH3A, IER3, IFITM3, IK, IL10RB, IL1RN, IMPDH1, INA, INO80, INTS6, IRF5, IRF6, ISCA1, ITFG2, ITGAE, ITM2C, JAG2, KARS1, KAT7, KCTD3, KCTD8, KDM2A, KIF20A, KLF10, KLHDC8B, KLHL13, KLHL18, KPNA2, KRT85, LAGE3, LAPTM4B, LCK, LMAN2L, LOXL4, LRATD2, LSM7, LTBR, LYPLA1, MAGEE2, MAP1LC3B, MASP1, MAT2A, MBP, MDH1, MEP1B, MEPCE, METTL1, MFF, MGARP, MICAL2, MICU2, MIEF1, MPC1, MPP3, MRM2, MRPL1, MRPL10, MRPL11, MRPL27, MRPL34, MRPL39, MRPL4, MRPL42, MRPL51, MRPL53, MRPS11, MRPS18C, MSS51, MTERF4, MTFMT, MTHFD1L, MTRF1L, MYL12B, MYL9, MYO5C, NAALAD2, NARS1, NAT9, NAV1, NAXE, NCAN, NCOA1, NCOA4, NDFIP2, NDN, NDUFB1, NDUFB10, NDUFB6, NDUFS2, NDUFS3, NEDD4, NEIL2, NEU3, NFATC4, NIFK, NIPBL, NME1-NME2, NME4, NMNAT1, NOL7, NONO, NSDHL, NSMCE2, NT5C3B, NUDT4, NUP58, OAT, OAZ1, OGFOD2, OPA1, OSBPL7, OSER1, PABPC1, PACSIN2, PAFAH1B1, PAIP2, PAK1IP1, PAPOLA, PARP1, PCBP1, PCNA, PDCD6, PDHA1, PDK3, PDXK, PEBP1, PFDN1, PGAM1, PGD, PGM1, PHF3, PIGW, PIN1, PMM1, POLE4, POLR1D, POLR1F, POU5F1, PPIL1, PPP1CC, PPP1R14A, PPP1R15B, PPP2CA, PPP6R3, PRDX4, PRKCI, PRP4K, PRPSAP1, PRRG2, PSENEN, PSMA2, PSMA6, PSMB1, PSMB6, PSMC5, PSME4, PSMG1, PTGFRN, PTMA, PTPN11, PTPN12, PTPRF, PUM2, PWP2, PWWP2A, QRICH1, RAB13, RAB14, RAD51, RANBP1, RANBP9, RASA1, RB1, RBM26, RBM43, RBM47, RBMX, RELL1, REPS2, RFC5, RHEB, RIC8A, RILPL2, RND3, RNF213, ROMO1, RPL10A, RPL11, RPL12, RPL13A, RPL15, RPL23, RPL24, RPL26, RPL27, RPL27A, RPL35A, RPL37A, RPL38, RPL4, RPL5, RPL6, RPL7, RPL7A, RPL7L1, RPL9, RPLP0, RPS13, RPS21, RPS24, RPS27A, RPS27L, RPS29, RPS3, RPS3A, RPS4Y1, RPS6, RPS7, RPSA, RRM2, RSF1, RSPH6A, RTF1, RTN4, RWDD2B, RYBP, RYK, SAP18, SAR1B, SCPEP1, SCYL1, SDHB, SELENOW, SEMA6C, SERF2, SERP1, SERPINB2, SERPINF2, SETD3, SF1, SGTA, SIPA1L1, SIRT1, SKP1, SLC19A3, SLC1A3, SLC1A4, SLC25A31, SLC25A38, SLC25A5, SLC29A1, SLC2A1, SLC2A3, SLC30A1, SLC31A1, SLC33A2, SLC43A2, SLC7A5, SLMAP, SMAD1, SMARCA2, SMPD2, SMPD4, SNAPC3, SNF8, SNX24, SNX3, SPAST, SPG21, SPTBN1, SRSF2, SRSF5, SRSF7, ST13, STK17A, STRBP, SUCLA2, SUCLG2, SUPV3L1, SURF1, SYAP1, SYCP3, SYNGR2, TADA2A, TAF7, TDG, TERF1, TFAP2C, TGIF2, THAP12, TIAL1, TIMM13, TJP2, TLK2, TM9SF2, TMA7, TMCC2, TMED4, TMEM11, TMEM144, TMEM14C, TMEM164, TMEM167A, TMEM223, TMEM9B, TMSB4X, TP53INP1, TPM4, TRA2B, TRIB1, TRIM2, TRIM63, TSC22D3, TSG101, TSLIG1, TTLL3, U2SURP, UBE2F, UBE2R2, UBE3A, UBE3C, UBE4B, UBFD1, UBR5, UBXN2A, UGP2, UQCR10, URB2, USP48, USP8, USP9X, VAT1, VPS37A, VTA1, WAPL, WDR11, WDR43, WDR87, WFDC3, WIPF1, XPO1, YIPF3, YIPF5, YTHDF1, YTHDF3, YWHAQ, YY1, ZCCHC8, ZFAND5, ZFP36L1, ZKSCAN5, ZNF207, ZNF280B, ZNF394, ZNF813, ZNF93

Column: 12864_2021_7693_MOESM4_ESM.xlsx-Table_S7-Unnamed_2
Genes (78): ACOT11, ADSS2, AEBP2, AHCYL2, ARFGAP3, ARID2, ATF1, ATP6V1D, CALM1, CAPN2, CAV1, CHODL, CLINT1, COLEC12, CS, CSDE1, DDX17, DSG2, DYNLT3, EID1, FCHSD2, GAB1, GINS1, HIBADH, HP1BP3, INA, KCTD3, KCTD8, MPP3, MRM2, NARS1, NCOA1, NCOA4, NDFIP2, NEU3, NMNAT1, NUDT4, NUP58, PDHA1, PHF3, PPP1CC, PSME4, RAB14, RAD51, RB1, RBM47, RELL1, RFC5, RNF213, RPL15, RTN4, RYBP, SERF2, SLC19A3, SLC1A3, SLC1A4, SLC25A31, SLC31A1, SLMAP, SMARCA2, SNX24, SPTBN1, SRSF2, SUPV3L1, SYAP1, TFAP2C, THAP12, TLK2, TMEM9B, TP53INP1, TPM4, TRIB1, TRIM2, WIPF1, XPO1, YTHDF3, ZCCHC8, ZKSCAN5

Column: 12864_2021_7693_MOESM4_ESM.xlsx-Tabelle10-Table_S10_DEGs_common_to_current_study_CVT_vs_CVO_and_Hosseini_et_al_2015_ICM_vs_TE_and_Ozawa_et_al_2012_TE_vs_ICM; 12864_2021_7693_MOESM4_ESM.xlsx-Tabelle10-Unnamed_5
Genes (197): ACOT11, ADGRG6, ADSS2, AEBP2, AHCY, AHCYL2, AKIRIN2, ALDH1L2, ARF1, ARHGAP18, ARPC5, ATF3, ATP5MF, ATP6V0A4, ATP6V1B2, B4GALT3, BCO2, BHLHE40, BLOC1S4, BMP7, BNIP3L, BOD1, CALM1, CCDC85C, CCN1, CCNB1, CDK8, CEBPD, CELF6, CKB, CNP, COL1A2, COL9A2, COTL1, COX6B1, CRYL1, CSRP2, CSTB, CTNNB1, CTSV, DAB2, DDX17, DNAJB1, DPCD, DPM1, DSG2, DTD1, DYNLT3, EED, EIF1, ELAVL3, ERH, F11R, FAM32A, FKBP15, FN1, FOSL1, FRMD4A, GAB1, GALM, GCSH, GFPT2, GGCT, GLDC, GLRX2, GMNN, H2AZ1, H3-3B, HIBADH, HNRNPA0, HNRNPAB, HNRNPDL, HOXB4, HSD17B10, HSD17B11, HSPB8, IFITM3, IL10RB, IL1RN, INO80, INTS6, IRF5, ITFG2, ITGAE, KARS1, KAT7, KLF10, LAPTM4B, LCK, LOXL4, LSM7, LTBR, MAP1LC3B, MAT2A, MEPCE, MGARP, MPC1, MPP3, MTFMT, MTHFD1L, NAALAD2, NAV1, NCOA1, NDFIP2, NDN, NEU3, NIPBL, NME4, NMNAT1, NONO, NSDHL, NSMCE2, OSBPL7, PACSIN2, PCNA, PDHA1, PDXK, PGAM1, PGD, PMM1, POLR1F, POU5F1, PPIL1, PPP1CC, PRKCI, PRP4K, PRRG2, PTMA, PTPN12, PTPRF, PWWP2A, RANBP1, RBMX, REPS2, RNF213, RPL11, RPL13A, RPL15, RPL24, RPL38, RPL6, RPL7A, RPL7L1, RPLP0, RPS21, RPS27L, RPS7, RPSA, RSF1, RTF1, RTN4, RYBP, SAP18, SCPEP1, SEMA6C, SF1, SIRT1, SLC19A3, SLC1A3, SLC1A4, SLC29A1, SLC30A1, SLC31A1, SLC43A2, SLC7A5, SLMAP, SMAD1, SNX24, SPTBN1, SRSF5, SRSF7, SYAP1, SYCP3, TAF7, TFAP2C, TGIF2, THAP12, TIAL1, TJP2, TMED4, TMEM144, TMEM14C, TMEM167A, TMEM9B, TP53INP1, TRA2B, TRIM2, TRIM63, UBE2R2, UBXN2A, USP8, VPS37A, WIPF1, YY1, ZFAND5, ZNF280B, ZNF394

Column: 12864_2021_7693_MOESM4_ESM.xlsx-Tabelle10-Unnamed_10
Genes (14): ALDH1L2, ATP6V0A4, CAV1, CDH24, COTL1, CSRP2, GAB1, GFPT2, MEP1B, NCOA1, NEIL2, NSDHL, PTPRF, SLC25A5

Column: 12864_2021_7693_MOESM4_ESM.xlsx-Tabelle10-Unnamed_19
Genes (9): ALDH1L2, ATP6V0A4, COTL1, CSRP2, GAB1, GFPT2, NCOA1, NSDHL, PTPRF

Column: 12864_2021_7693_MOESM5_ESM.docx-0-Gene_symbol
Caption: and those involved in oxidative phosphorylation (Fig. 10) and several gene variants (Supplemental Table **S11**)  Additional file 5: Table S11. Gene variants differential expressed between CVT and CVO groups
Genes (37): AIMP2, ASTN2, ATP5F1C, ATP5MF, AUH, COX5A, COX6A1, COX7A2, CSRP2, DNAJB1, EIF4H, ELAVL3, ERH, KLHDC8B, LMAN2L, LSM7, MBP, MEP1B, MRPL39, MRPS11, MRPS18C, MTHFD1L, NAALAD2, NDUFB6, NDUFS3, NOL7, POLE4, POLR1F, PPP1R14A, PTPN11, RPL11, RPLP0, RPSA, RTF1, SLC25A5, SPG21, UBFD1

Column: 12864_2021_Article_7693.nxml--Gene
Caption: derived embryos (NVT) at blastocyst stage showed a differential expression of 218 gene transcripts (22**6**)  Differentially expressed 3′-UTR alternative variants between CVT and NVT groupsZNF281TMEM170ASYPL1SYAP1SNX4SLC35E3SEPTIN7RELL1PPP1CCKCTD8PLEKHF2PHF3NCOA4M6PRLOC520387DSG2CYP51A1CDYLCANX
Genes (31): ATP5MC1, ATP5MF, ATP5PD, BIRC5, COBL, COX5A, COX6A1, COX7A2, DNAJB1, DSTN, EIF4E2, EZR, FERMT2, IL20RA, MRPL55, MRPS18C, MTHFD1L, MYL6, MYL7, NIT2, NOL7, PEBP4, PLAC8, PRDX5, PSMB4, RHOC, RPL30, RPS21, RTF1, STAU2, TSLIG1

Column: 12864_2021_Article_7693.nxml--Gene_symbol
Genes (18): CANX, CDYL, CYP51A1, DSG2, KCTD8, M6PR, NCOA4, PHF3, PLEKHF2, PPP1CC, RELL1, SEPTIN7, SLC35E3, SNX4, SYAP1, SYPL1, TMEM170A, ZNF281
